Paper: PMC8872772
Gene lists read by software from the paper's tables and supplementary files (Rummagene). Names were converted to human gene symbols, whatever the organism studied; row order is not kept.

Column: pnas.2120482119.sd02.xlsx-NY_Bib_Peak_Genes-Gene_Symbol
Genes (104): ACTB, ACTG1, ALDOC, ARID3B, B2M, BLTP2, CA6, CAND1, CCR4, CD74, CGAS, CLDN16, CLDN19, CPEB1, CYP17A1, DDX43, DHH, DIPK1A, DNMBP, DRC9, EEF1A1, ENO1, EVI5, FAM185A, FBXL18, FGL2, FN3K, FOXK2, FSCN1, GALNT17, GAPDH, GBGT1, GCN1, GFI1B, HDAC8, HIPK4, HYDIN, IFFO1, IFT122, IL20RB, IRAK2, LMBR1L, MBD4, MED22, MICAL3, MTO1, NCAPD2, NDST1, NEK8, NKIRAS1, NR1D2, OGDH, P3H1, PATL2, PHKA1, PIGS, POLR3A, PPIA, PPIH, PRDM5, PRPH, PSMD1, RAB34, RABGAP1L, RBM11, RPGRIP1L, RPL15, RPL23A, RPL3, RPL32, RPL5, RPL7A, RPL8, RPLP0, RPS14, RPS17, RPS24, RPS4X, RPSA, RSKR, SEC13, SLC17A5, SLC25A38, SLC2A5, SNX1, SPAG5, SUPT6H, SURF6, SYNGR1, TCOF1, TERB2, TGFB1I1, TLCD1, TMC2, TRAF4, TUBA1B, TUBA1C, UBE2E1, UBL7, UNC119, VAT1L, WDR45B, YBX1, ZMIZ2

Column: pnas.2120482119.sd02.xlsx-WI_Mask_Peak_Genes-Gene_Symbol
Genes (230): ABCB10, ABLIM2, ACR, ACTA1, ADA2, ADCY7, ADPGK, AGBL1, ALYREF, ANAPC11, ANKHD1, ANKRD13A, ANKRD44, ANKS1A, APBB3, ARHGDIA, ATP13A2, B3GNT4, BCL7A, BLTP3A, BMP7, BMPR1A, BRD7, CA8, CCDC157, CCSER2, CDH23, CDH5, CENPV, CEP85L, CERCAM, CFAP251, CHERP, CLIP1, CNTN3, CRAMP1, CROCC, CWF19L1, DCLK3, DDX28, DGKD, DHRS7B, DIABLO, DIAPH3, DNAH3, DNAJC9, DOCK9, DTX3L, DUS2, ECD, EIF2B4, EPHA6, EPS15L1, FABP7, FAM149B1, FAM20B, FAN1, FCGBP, FN3K, FN3KRP, FOXK2, FRY, FUBP1, GALNT11, GALR1, GCGR, GEM, GINS3, GMNC, GNAO1, GNG7, GPR85, GRM8, GTF2E2, GTF3C2, GUCA1C, HAND1, HARS1, HDHD5, HJURP, HOOK1, HPD, HYDIN, IAPP, IFT140, IQSEC1, ITGB5, JADE2, KCNG4, KDM4A, KDM7A, KIF18A, KIN, KLHDC1, KLHDC2, KMT2C, KSR2, LIN54, LNX2, LRP5, LRRC43, LYPLA1, LYRM1, MALRD1, MCRIP1, MEAK7, MED15, MEIS2, MFAP2, MICOS13, MIGA1, MLXIP, MMRN2, MNX1, MOB3B, MOB4, MRC1, MRPL15, MRPL28, MRRF, MT-ND1, MTFP1, MTMR10, MUC13, MZT2A, NALF1, NEMF, NEXN, NGF, NHERF2, NKAIN3, NOM1, NPS, NT5E, NTHL1, NUP133, OSR1, P4HB, PAPPA, PCDHB15, PCYT2, PDCL, PDE4B, PES1, PGAP6, PIDD1, PKIB, PLPPR5, PNPLA2, POLB, POT1, PPIL4, PPP1R27, PSAP, PSMD9, PTGS1, PTGS2, PTPRF, PTRH1, PURG, QRICH2, RAB11FIP4, RAB8B, RC3H2, RELN, RFTN2, RND2, RND3, RNF128, RNF19A, RNF19B, RNF20, RNF215, RUVBL1, RYR2, SAFB, SAFB2, SAG, SAP30L, SCD, SEC14L2, SEC31A, SEC31B, SERPINB1, SERPINB9, SF3A1, SGSM1, SH2D3C, SHF, SIRT7, SLC15A1, SLC30A3, SLC35E1, SLC4A11, SLC6A4, SLC6A5, SLCO2A1, SLU7, SMIM18, SMIM30, SMPD4, SNRPC, SNX17, SRPRB, ST3GAL3, STAM2, TAF11, TBC1D8B, TCN2, TF, THAP9, TMEM132C, TOGARAM1, TOGARAM2, TOR2A, TRPM1, TRPV1, TSHZ2, URM1, VAT1, VAT1L, VPS33A, VSIR, WDR45B, WNT8B, WRN, WRNIP1, ZC3H13, ZMAT1, ZNF513

Column: pnas.2120482119.sd02.xlsx-WI_Bib_Peak_Genes-Gene_Symbol
Genes (181): AASDHPPT, ABCE1, ABRAXAS2, ADRB1, AP4B1, ARHGEF37, ARPP19, ART1, ATP6AP1, ATP6AP2, B3GAT1, B4GALNT3, B4GALT3, B4GALT4, BAG5, BET1, CAB39, CABLES2, CCDC112, CCDC186, CD84, CDH20, CEBPZ, CEP43, CHST11, CLEC3A, CLK2, CNOT7, COA8, COL6A3, COPS9, COQ10B, COX6A1, CRB2, CREB3L4, CRH, CRIM1, CSF2RA, CTNNA2, CTSS, CUEDC1, CYREN, DCLRE1B, DCTN4, DEFB4A, DENND1A, DHRSX, DOCK1, EEF1AKMT2, ENAH, ENDOD1, FAM53B, FANCB, FBXO30, FMO1, FMO4, FNBP1, FNDC3A, FOXD3, GHRH, GLI2, GMDS, GPALPP1, GPX3, GRIK1, GSC, GTF2I, GTF2IRD1, HIPK1, HS3ST1, HSPD1, HYDIN, IQUB, ITFG1, JPH2, JTB, KIF4B, KIRREL3, KLF15, LBR, LEPR, LEPROT, LIMS2, LIPH, LRP1B, LY9, MED23, MGAM, MKI67, MLPH, MOSPD2, MRPS23, MSI1, MTFP1, MYO10, MYO5A, MYO7B, MYOZ3, NDUFA5, NDUFAF7, NGF, NR1H4, NTN4, NUDT19, NUFIP1, OCSTAMP, OTOS, OTUD4, PARK7, PCBD1, PCDH11X, PDE6H, PDP2, PER3, PES1, PGGT1B, PIGN, PIM1, PPL, PPP2R5C, PRKD3, PRLH, PRRC2C, PTPN11, PTPN22, PTPRE, RAB13, RAB17, RAPGEF4, RBM22, RPL6, RPN1, RPN2, RPS27L, RPTOR, RSBN1, RYR2, SBSPON, SEC14L2, SEPTIN2, SF3B1, SGPL1, SHPRH, SI, SLC35E4, SLC39A1, SLC41A3, SLC7A9, SLCO2B1, SLITRK4, SMIM3, SPATA13, SPRR1B, STAG2, STXBP4, SULT1B1, SYNPO, SYT4, TAF9, TCN2, TDRD12, TERF1, TMEM140, TMX3, TNFRSF9, TNIP1, TRHR, TSHB, TSPAN2, UBN1, UGT2A2, UROC1, UTS2, VAMP3, VAT1L, WDR91, WTIP, YTHDC1, ZDHHC14, ZDHHC2, ZNF385D

Column: pnas.2120482119.sd02.xlsx-NY_Mask_Peak_Genes-Gene_Symbol
Genes (151): ADGRG2, ADPRH, AGAP1, ANGEL1, ARHGAP39, ARHGEF4, ASXL3, ATG4B, ATP23, BCCIP, BCL11A, BHMT, BOK, C1QL3, CACNA1E, CACUL1, CASTOR2, CCDC92, CD80, CDK14, CEBPA, CEBPG, CELF2, CERS3, CNP, CNTN5, COL27A1, COL4A3, COL4A6, COL6A6, COPB2, CRLF2, CRYBG3, CSF2RA, CSMD1, CYBRD1, CYFIP2, CYP27A1, D2HGDH, DCAF17, DCAKD, DHX32, DMGDH, DNAAF19, DNAH10, DNAJC18, DNAJC7, DTYMK, ECSCR, EDRF1, EFNB1, EFTUD2, EHF, EIF4H, ENDOD1, EPB41L2, ERBB4, FAM187A, FNDC9, FOXC2, FOXO3, FRMD4B, GAL3ST2, GPR18, GRIA4, GTF3C5, HBEGF, HDLBP, HSPA12A, HUNK, IGSF3, IL1RAPL1, ILKAP, ILRUN, ING5, INKA2, IQSEC3, IRS1, ITGA1, KCNC4, KIAA1671, KIF18B, KIF1A, LGMN, LYPLA1, MACROD2, METTL8, MFSD11, MKLN1, MRPL15, MRPS22, MTHFSD, MYBBP1A, MYO3A, MZB1, NEU4, NKIRAS2, NMT1, NOL4, PACSIN1, PASK, PAX3, PAX7, PCLO, PDE9A, PFDN1, PIK3R4, PLCH1, PNLIPRP1, PPP1R7, PRL, QRICH2, RAB10, RALGDS, RAP1A, RBBP8, RBM15, RIN3, RNF212, RPAP3, SAMSN1, SCN4A, SGPP2, SGSM1, SIX4, SLC23A1, SLC37A1, SLC4A4, SNRPC, SPDEF, STK25, SUB1, SYNE2, TAS2R40, TCEA1, TENM1, TEX36, TIMMDC1, TM4SF1, TM9SF2, TMEM135, TMEM260, TNXB, TSSK2, TTK, UROS, VIPR1, WNT10A, WNT6, ZC3H3, ZNF385C

Column: pnas.2120482119.sd06.xlsx-Sheet1-GeneSymbol
Genes (193): ABLIM3, ACACA, ACTR6, ADA, ADAMTS8, AFAP1L1, AGBL2, AIFM3, AJM1, AMIGO2, ANHX, ANKRD33, ARHGDIA, ARSD, ATAD2, ATP7B, AXIN1, B3GALT6, BAMBI, BCAS2, BRMS1L, CACTIN, CADM1, CDH4, CDK5R1, CHAD, CHAMP1, CIB2, CIBAR1, CKAP2L, COG2, COL9A3, CPLX3, CRCP, CSPG4, CWC27, DCAF17, DDX10, DKK1, DNAJC5, DUSP1, DYNC1LI1, ELP1, EPHA1, ERI1, EVA1C, FARS2, FHIP1A, FRMD5, FSIP1, FUNDC2, GABBR2, GDF3, GLUD2, GLUL, GNA13, GNAI3, GNB5, GP5, GRIA3, GRIK3, GSAP, GYG2, HAL, HDAC11, HELB, HIP1R, HK3, HOXD9, HSPB1, HTR4, IFITM5, IL22RA2, KAT14, LANCL2, LEPR, LONRF1, LRIG1, LRRC32, LRRC49, LSM14B, LTV1, LYPLA2, LZTFL1, MAL, MAOA, MAPDA, MARCHF2, MARCHF3, MAS1, MCU, METTL8, MFN1, MKKS, MMP7, MMP9, MPPED1, MT-ND5, MTTP, MTX3, MUC16, MYORG, NAPRT, NBN, NDST2, NKAIN3, NMI, NMT2, NOTUM, NR4A2, ODAD2, OSR2, OTX1, P4HB, PCDH20, PDE4B, PEX12, PFKP, PGAP4, PKP1, PLEKHN1, PLEKHS1, PMCH, PNLDC1, POLRMT, PPP2R5C, PRDM8, PROX1, PTER, PTPDC1, PTPN3, PUS7L, QSOX1, RASGRF2, RGS7BP, RNF128, RNF138, RTF1, SART3, SCG2, SEC22A, SENP8, SIRPA, SLC16A10, SLC16A5, SLC23A1, SLC24A1, SLC25A30, SLC26A2, SLC27A6, SLC30A10, SLC30A5, SLC35D3, SLC41A2, SLC4A2, SLC6A19, SLC6A7, SNCAIP, SPARCL1, SPIRE1, SRM, SSTR3, SUPT6H, SUSD5, SYK, SYNC, SYT1, TBC1D2, TBC1D22B, TBC1D8B, TBC1D9, TBX6, TCEA3, TERF1, TLR3, TNFSF13B, TOR2A, TOR4A, TRARG1, TRIB2, TRIM63, TRIM67, TRNAU1AP, TSN, TUBA1A, TXNDC9, UHMK1, WASHC5, WRAP73, ZFAT, ZMPSTE24, ZNF608, ZNF639
